Gene lists read by software from the paper's tables and supplementary files (Rummagene). Names were converted to human gene symbols, whatever the organism studied; row order is not kept.

Genes (1773): RNF208 DDB1 OR4X2 SFRP5 HEATR5B SON SCRT2 OGFR ZNF28 CTAG2 OR5AC2 TNFRSF12A CPNE6 OR13J1 KRT33A FUNDC1 HES4 CHTF18 TMEM151A ANAPC2 VSTM2B OR5J2 PCDHA6 CERS1 RPS18 PLXNB3 OR6C68 HNRNPL DET1 RHOT1 TMEM158 RAB3A SCYGR2 ETV2 MTREX PPP1R14B MAMSTR PCK2 RRAS2 MINK1 MMP23B NRDC OR5I1 CSNK2B PRKD2 HMX1 ESRRA DHX15 ST7 CIB2 CNTRL RGL2 PCDHGB2 TECR KCNK9 FMNL1 EIF4A2 YWHAH TLE1 HCN2 RPS2 POTEJ NOG DCAF6 UNCX PWWP2A METTL25 IGFALS HSPD1 SCYGR3 TUBB2B P3H3 ESRRG ATXN2 CLCF1 EFNA3 CTAGE9 RHBDF1 OR8U1 PCDHGA5 ISL2 HIRA PODXL2 TBC1D10B PSMD4 OR2M5 SAC3D1 MESP1 PCDHA4 ACTR1A ARMC5 GAS1 OTUB1 CCT7 U2AF1 FBL DSCAML1 ZNF735 GRK6 PRPF8 OR52D1 ZNF525 UROD CACNA1C CNOT2 IQSEC2 SETD2 EIF3E DCAF1 SMARCD1 OR2F2 PTPRM DNAJA1 PLEKHA5 FZD10 RTCB MEMO1 CSNK2A3 DEDD2 RAB4B NEFH TFEB SRP54 LRRTM1 ABCA2 SAAL1 EPB41L3 EWSR1 ZFPM2 CSPG5 KATNA1 GADD45G TCOF1 JMJD1C RHOD TXNDC11 PCDHA7 MYO1G AGTPBP1 CDC34 RPS15 NFU1 HIC2 ANKRD17 MVP ZNF296 PI4KA CDC16 PI4KB EIF5A SCFD1 ANTKMT H2BC11 CHD4 UBA1 PPP1CA PRMT5 OR1A2 RCOR2 LBX1 MMP15 CBLN1 BLTP3B TMSB4X TUBG2 UNC119 ELAVL3 KCNN2 FIG4 POU3F3 OR6S1 TONSL FOXD3 OR5K2 TNRC6A OR52E2 TYMP CD19 HDAC3 FBXO11 UBB SLC22A17 RPS13 ACHE KAT8 FRS3 RPS11 NES RPL5 EPHB3 EHBP1L1 MYH4 ANO8 PSME2 COPB1 PEA15 MAPK15 DYNC1LI1 GRIN1 MEI1 OR5F1 TNS2 FOXL3 PSMD6 SNRPA NAA20 TPGS1 FGF18 BBC3 ZNF480 OR1J4 KRTAP10-6 TMEM25 BICDL1 ISL1 ZNHIT2 SHISAL2A KRTAP10-5 POR SCYGR8 THOC1 GGNBP2 CROCC2 EED CKMT1A TMEM219 KANK3 ADCY8 GRIPAP1 NXPH4 LEF1 GUK1 H2AC21 ATP5F1B CNOT3 H2BC12 NCOR2 PCDHA5 BLTP2 RPL18 NAE1 ACO2 ZC3H3 STIP1 EPHA8 CEBPB CDC37 PRMT1 PHRF1 PCDHGA11 OR10A5 CSTF3 PAX2 MED16 EMILIN1 LRRC37A SEC11A H2AC11 NRM OR51T1 TUBA1A HOXC9 ZMAT2 DMAP1 PCDHA1 OSTC OR52J3 GGN AMMECR1 OR4A15 ZNF107 SLC35G4 SLC16A11 ZNF675 PRPF6 OR5M9 TLX3 ZNF888 CACNA1H ITGB4 NLK RBM6 GPAA1 CTNNB1 ABHD16B BMAL1 DNAJB1 ZNF708 TEAD3 NDUFS8 FST AGER BAZ1A TMEM52 OR4A47 ZMYND11 TMUB1 ABHD16A KLC1 BCL7B CEP290 RNF103 GRIK5 SLC4A3 KRTAP16-1 FZD8 INTS1 ZNF219 MACROH2A1 PLEKHH3 CAPN15 SEMA6B HRH3 UBE2Q2 OR4C46 ARFIP2 NGDN GLMN HMGN3 LRRC4B ZFP36L1 OR4K15 VPS37D VGF TCIRG1 UBXN11 CNGA4 CEP162 TLR9 PKN1 SCYL1 UBAP2L CDK5R2 TMEM161B PPP2R5D SPTBN4 OR10J5 ZNF765 HOXA9 BCL3 DENND5A KRTAP10-9 PYGM H3C1 FOXD4L4 TESK1 NCKAP5L HBQ1 GLRX3 HNRNPA1L3 PPM1J TRIM8 MAPK3 OR52I1 PA2G4 KRT17 KARS1 OR11L1 BUD13 UBE2Z MYH13 NACA FXYD6 OLFM1 CPSF3 QARS1 APOBR PPP1R12C PKD1 FLG FMNL2 NUP54 BICRA PDXP UTF1 OR10P1 CXXC1 MYH8 COG1 CDK5 PRKCG SARNP FAM50A TMEM131L TOP3B CKB MARK2 KCNC1 PIP4K2C NLGN3 GABRD RCE1 SRSF9 SMYD5 H2AC12 SIRT6 POU2AF3 NRG3 HOXA6 THOC2 BRCC3 POLRMT TRIP4 ASIC4 TLE2 EVA1B SLC25A1 AP1G2 NT5DC2 ATG16L2 UNC5A FABP5 DAGLA EZH2 IMPDH2 RPS24 CAMK2G PCSK1N ZNF738 PAPSS1 PRRT2 CCT3 ATP6V0D1 FOXB1 NUP85 RGS7 BMP1 TBX1 OR6M1 POU3F1 SMARCA1 H2BC26 FLOT2 LEMD3 TAOK3 BRAT1 PEX11B APH1A EFHD2 DOCK7 PPP4C GRK2 SYMPK RAB11B SCYGR4 ACD ZNF90 SNRNP70 NACC1 CSK PCCB NDUFS3 BAG6 CCNI SNW1 COL2A1 ACTG2 GPR21 IL1RAPL1 NOVA1 SOCS3 BTBD8 CHADL AJM1 LRRC37A2 CNOT12 GET3 CAMSAP3 TSEN54 ATP13A1 FBXW4 C1QL2 SF3B4 TLX1 NPAS4 PPP1R37 H4C1 ANKRD13B TMEM259 MAPK7 IFT172 KLK1 SRRM3 SIGMAR1 BCL6 CORO1A SF3A2 VAMP2 ARF5 TMEM240 FZD9 ENDOG MROH1 SNX14 CELF4 UIMC1 WNT1 CCER2 HMGN1 GTF2A1L INTS11 STXBP2 EPC1 BCL11A SP2 CTAGE6 RBM24 ZNF280D QTRT1 CDK16 EML2 OR10G9 AMH PCDHA3 OR5AR1 OXSM DGKZ DHX30 IRF2BPL TBC1D10A HSP90B1 ERGIC3 SPRR4 ZNF726 AGAP9 ZNF335 ACTL6A H2AC20 QRICH1 TLE3 TUT4 LRFN1 TMEM39B CD248 CHD1 FOXB2 TM6SF1 TMEM238 ZNF804A SYNGAP1 GLRA1 RBM15 SCAF4 ITGB1 PIEZO1 FOXP2 OR4K5 RAC1 TMEM178A FEV KLF15 PSMD2 OR6B2 CPSF4 MYH14 PFKP ZNF574 TAF6L FNDC1 HRAS STK40 ACTB LHX1 PRKCZ KCNF1 OR52E6 CSNK2A2 FOXF2 PRKACG GPR152 AUP1 C11orf68 RNF123 CSE1L OR2Y1 ZBTB7A MOV10 TAS1R2 ZNF644 GALNT9 PGAM4 SCYGR7 ZNF384 EBF4 ICAM3 UBE2E3 LFNG LDB1 ACTG1 LRP5 THBS3 OR1D5 OR1K1 EVI5L USP5 SMIM32 RABL6 IRF2BP1 CCT8 SPEM3 CEBPZ FAM174C TUBA1B ABHD17A PERCC1 DOCK6 OR13C9 BTBD2 SKIC8 OR10AD1 CLK2 PPDPF TMEM59L CIC DDX50 TAS2R41 OR1Q1 MTBP ZNF524 OR10G6 PCDHA2 SDHC TPM2 OR5W2 ZNF257 CRLF1 PSD MIER2 BRPF1 DEDD ENPP2 ACTC1 PSMC5 GRN CSNK1G2 TDRD3 PTMS FOCAD MMP24 HES5 SLC12A9 UGGT2 EXOC3L1 CEBPA EIF4A1 OR14C36 KCNH7 SRPK3 SEPTIN5 RNF19B TUBB2A NPAS1 ZC3H15 ADGRB1 CLPTM1 RNF17 KCTD6 RTN4R RUVBL2 SLC7A10 FN3K H2BC17 CNOT10 ACTR1B SLC25A6 TUBB4A OR51S1 ARHGAP15 HNRNPM PCIF1 XRN2 PIGF RAB12 OR1E2 CALM2 TAF6 RBM26 SLC24A3 SLC6A8 HDAC1 LDHB NBAS TIMM17B PPP4R1 LRRC26 TLN1 OR7G3 CFAP57 ANKAR HSPA8 AMN HNRNPA1L2 AGAP4 NBL1 PCDHGA8 NR4A1 RPS10 RAC3 TMEM132E PRRX2 SCGB3A1 HPCA OR1L3 SNAPC4 MRPL39 RECQL4 OR7C2 ZNF85 ZNF98 ZAR1 UBE2M TUBB4B OR52B2 CDC20 CLDN3 MAP1LC3A SPATA24 CCAR1 SLC6A9 KRTAP9-6 FBXW9 RPL6 OR2D2 ISM1 H2AC14 RPL8 PRRT4 CCNC MTIF2 MYH11 MAP3K4 UBC PRPF40B SMARCA4 OR2M7 NRTN ZNF404 EHMT2 DNM2 LILRB3 SYNGR3 ETFB ITSN2 TMEM160 OR1J2 PPWD1 PTGER1 EFNA5 SOX18 SCRIB POLR2B NPDC1 OR8I2 UNC93B1 NOP56 ACTA2 ZFAND6 YTHDF2 TAF5 ZNF787 MCRIP1 TBC1D17 AMY2A GBX1 RPS25 DRD4 IFT88 CCDC85B FERMT2 DEF6 NBPF14 SOX2 CUL1 S1PR4 ZRSR2 PCDHA10 FOXD2 WDR90 THRA BAZ2B SYDE1 FAM184A PPP1R12A PRPF3 CABP1 DDX1 AP1S1 TMEM121 TUBA3C HOMER3 CISH PIGU ZNF91 CACNG7 OR5D13 GPM6A ZNF99 VAV1 FLNA CAMK2N1 SETSIP RPS5 PPARGC1A STAT4 PHF5A RTN4RL2 PRR5 EFL1 SHKBP1 MAP4K1 FNBP1L HGFAC CTAGE15 PRR3 NPAS3 ERFL PHF1 NUP210L CDK2AP2 HOXC10 OR10A4 EEF1A2 SOS2 LCE1A SBSN KRTAP5-3 H2BC13 OR8B12 PHF10 AP3S1 DOP1A PLPPR3 BARHL1 CCNL1 WT1 TRIB2 KDM6B PCDHA11 PPP4R3A KDM5C ACTA1 CTDSP1 ATF1 EVPL OBSL1 RPS17 H2AC25 OR8B4 SYNCRIP ADAMTS7 PTMA PSMC3 SMN1 EIF4G2 GSK3A HMGA1 OR5AK2 CHST14 NFKB2 ZNF729 RPL9 PIDD1 JAKMIP1 PHF14 PSMB3 WNT10B COL6A2 ADRA2C HTATSF1 ATP6V0B DDX3X KAT5 OR6T1 MYPOP SOX21 KRTAP5-1 RPL24 PCDHGC4 PTOV1 PHOSPHO1 ZNF358 SYNGR2 SRSF4 NEURL4 SCX CENPB TMEM63B SEMA4C CCND3 POLR3B CLK3 PCDHGA12 ANAPC4 PCGF1 CCT2 CACNA2D3 OR5D16 GLIS2 PARD6A CPSF1 EIF4EBP1 GP1BB MAFA NRN1 DOCK11 OR7G1 HSPA1B NBPF10 RAPGEFL1 STAB1 POMGNT1 SMARCD2 RPL19 KDM1A COL1A1 MICALL2 TPBGL ACLY CTF1 ZNF430 PCDHGC5 ZNF845 ZNF503 PIM3 TCF7L2 HES6 FBXL6 NOC4L PITX1 ATIC MIDN FEZF2 NAPA AURKB H2BC9 OR5P2 PANK4 HOXA5 H3C15 CCPG1 IGFBP2 MDGA2 SMG8 RBMX OR1L4 UCKL1 DNAJC7 KCTD1 TCERG1 NRARP MAP4K3 H2BC4 CDK8 OR6C70 WNT6 CHD8 PDE4A CADPS CUL9 OR4C16 LRRC24 NKX2-4 ARHGDIA CRIP2 AASDH ICAM5 NRBP1 SH3GL1 ZBTB34 TRPV4 POLE2 RPS9 NPM1 GRIN2D NPTN OR2T4 AP3B2 GIT1 RPL26 CTAGE4 BFSP1 TMEM11 ZNF462 GSC OR5M10 TCF15 EMID1 ZNF273 OR13C2 RABGGTA FUS ZNF362 KCNIP2 FAM193B DYNC1I1 TM9SF1 OR8S1 GRM7 HRC OR6Q1 ZNF66 LINGO1 TNFSF12 E2F4 STRIP1 SSBP4 SRRM1 RTN4 BCL7C OR52M1 PCDHGB5 PKMYT1 KIZ OR4L1 PRR7 NOP53 RNF166 H2BC18 SCARF2 MED25 XPO1 USF2 DHX16 MMP17 MNMIP1 PRX ZBTB12 FKBP1C SHARPIN HOXD11 POMC OR52E8 NEXN ARFGEF1 SRF GNAI2 MPND RNF126 BCAM ALG8 BRSK1 HOXD1 KCNG2 GPSM3 TFAP4 KPNA2 TUBB3 ACTN3 GBX2 BAX TCERG1L CHAC1 MICAL1 EIF3C MEX3D PAXX GRM2 H2AC18 CYC1 TCAP RPS6KA1 OPLAH FOXC2 TENM3 SLC35A4 CEND1 KCNC4 GRIN3B TAB2 SLC35A2 FAM89B GLI4 ZNF653 RBMS1 KRTAP9-1 KRT8 CTCF SLC25A28 FXYD5 FUBP1 IK SLC5A2 PDLIM7 SLC17A7 HOXD10 SURF2 PCDHA12 H1-4 CMTM8 PHOX2A MIB2 NACAD GK3 OR5D14 DEPDC7 PCDHA13 SCT TOMM5 ATP1A1 ARHGAP39 PCDHGB4 OR5D18 RPS3A DLK2 COPS5 BCL7A OR10H4 PBX3 RPS6KB2 MED24 ITPKA VPS16 MYO15B PPP1R11 ZNF23 ANKHD1 CHTF8 TSG101 HDGFL2 ZNF865 DRD2 DPM2 NKX1-1 MAPKAPK2 ENO3 ZNF573 PHF12 PER1 AFTPH DDX41 OR13C5 BEND5 FUBP3 NFE2L2 SIPA1 ZNF808 AGAP3 PRSS36 SPEF2 IDUA CACNB3 SLC8A2 ARAF TSLIG3C UCHL3 NPW KIFAP3 ARID1A OR4D5 CTXN1 PKM GAPDH SNRNP200 WDR75 STRC TMDD1 OR8H3 DAZAP1 PURG FAM171A2 CBX1 RPS6KA4 HSPA2 OR1G1 UBA3 GABARAPL2 NECAB3 PPARG U2AF2 RALYL ERCC3 RTL8C BSX CALM3 FLII HDAC10 ARPC4 FES PLCL2 MYBPC2 SUPT5H VPS11 NRGN SPTAN1 ACTL6B SPHK1 ZMYM1 RING1 SMIM39 CTAGE8 CPNE5 NR4A2 MTOR GLIS1 IHH OR10T2 INSM1 OR5K4 CTNNAL1 SLTM MLH1 TARBP2 HDGF BCAS3 ZNF92 H2AZ1 RPL10A FAM133B RMC1 NUDT22 FASTK GPRIN1 PUM3 DUSP7 COP1 LRFN4 PCBP1 LIN9 HLA-B MAP3K10 CAPZA1 LCNL1 AKAP8L HSPA1A GCAT COMP PLEKHA4 NHERF1 OR2G2 STX1A PI16 LGI1 WDR20 CCT6B OR6X1 KRT14 SLC18A3 FSCN2 KRT18 MEX3B HPS6 OR2B6 ACTN1 ADRA2A LHX5 CACNA1A OR6V1 SCN8A DNM1 H3-3A PSTK KCNQ4 NEU2 DAZAP2 ATR ITPR3 OR9A2 OR8K5 OR6K2 GDF1 KPNA3 OR11H1 RPL7A SH2B2 FRG1 FOXD1 COPB2 OR4D11 IPO4 CHD3 ACP4 JARID2 SP9 MYH6 PXN CEP152 ZNF493 PPRC1 PGAM2 KRTAP10-1 VDAC1 MYOG COPG1 NAGLU MAGEL2 TMEM132A EP300 TPM1 USP9X PCDH9 POLGARF DALRD3 AAAS UPF1 TUSC2 PYGL ZNF800 KCNH2 DRAP1 CAMTA2 DDR1 CDHR2 ADSS1 GDI1 NKX2-5 ZBTB18 PUM1 PALM ADRB1 PANX2 SCYGR5 RPS7 TRIM3 MAN2C1 CROCC ARL2 AP1B1 NR2F6 SCYGR1 OR2W1 FSD1 CHGA HOXC4 BHLHE23 THOC3 ADM5 MCRIP2 METTL3 BRD1 SLC25A25 HOXA7 RACK1 TEX10 KHDRBS1 FBLL1 RPL21 GAP43 EIF3CL HNRNPH1 OR4F21 CCDC88B OR13H1 TGFB1I1 CYP2D6 SEC23B EMC7 SLC25A22 LRFN3 B3GAT3 OR4B1 CAMK2N2 EXD3 MRGPRG PCNX3 PAN3 OR5L2 INTS10 TATDN1 MYH10 NHERF2 ZNF513 TGFBR3L OR6C65 PSMD1 NME4 KRTAP10-3 IL17RC DDX23 SOX10 PCDHAC2 SMARCD3 SPATA31F1 RPLP0 ZNF208 TLE5 OR51B6 KTN1 KLF1 LDB2 KIF26A GALR3 LTBP4 ATG3 EDEM2 RHOG MSI1 DENND4B CIMAP1B FKBP1A POM121 OR1J1 ZNF521 RPL3 NANS TMEM88 KRTAP10-4 BATF3 ARMCX4 SEC61A2 CEBPD AMY2B BIN1 MYH3 RAD23A HLA-A ARRDC1 ZNF628 MAMDC4 OR6C76 PRR12 MAPK12 MLNR NOXA1 BRSK2 CTDNEP1 EXOSC4 BARX1 MAP2K2 RUSC2 PLCB3 TFAP2D FBXL8 NRXN2 GTPBP2 CITED4 IKZF4 KCNC3 ZNF468 CNIH2 OR2L8 ERF TBC1D31 OR52W1 NFIX HSP90AB1 ALX1 PRSS21 MYO9A RPL39 ATXN7L3 OR14K1 SLC32A1 SARS1 MACO1 SLC1A6 CLDN5 KHDRBS3 TSKS KNTC1 WDR74 KRTAP10-12 ATP4A CARMIL2 ANKRD13D CBARP DPF1 NUP42 CNOT1 RAB28 SOHLH1 CTNNA1 TSHZ3 PPP2R3C MYO7A DISP1 PIM1 ZBTB17 APOA1 C1QL1 PCDHA9 PCMT1 XAB2 RHBDL1 PIN1 HOXC5 NOTUM SALL1 CLIP1 C1QTNF12 ECEL1 MAST1 SKIC2 MACROD1 PALM3 NEFM HOXB8 VPS28 KIF13A CDHR4 RAB38 USP34 FBXL19 SLC39A13 NME7 HOXB4 PPFIA3 BEGAIN KCNG1 GTF2IRD1 SOX9 SLC39A4 ARID4A CCDC66 ATP2A1 PPIL4 MAPKAPK3 OR1S2 MNX1 FAM222B OR13D1 NDUFS2 MLST8 INAFM1 OR5AP2 CACNA1G HS3ST6 HOOK2 MTA1 THADA SEC13 REEP6 SHISA8 ARHGDIG ACAP1 GRM8 OR56A5 MSH2 ENSA HAS1 NTN3 STUB1 IL27 SP5 CLIC3 EPC2 SPG11 CDH22 ZNF580 POU4F2 ABCC8 OR51I1 PSKH1 ZNF837 HSPB6 COPS4 ADGRB3 EEF2 EFNA2 EIF2B5 CPNE9 SNCB SAP25 SBNO2 SSB ZNF761 ISCU DDX39B SRM TPRN CEP131 OR4C15 MAZ HSPA14 VPS51 LUC7L ACOT7 GNB2 USP24 MYH1 NLGN2 ZBTB4 GPR3 KLHL10 TFAP2A APOE FIZ1 DUSP15 OR8D2 PCDHGA6 TUBG1 TAX1BP3 MYH7 RPL17 GPHN ITM2C HOXA10 HPCAL1 BRINP1 OR5B17 TUBA3D SCAF8 PLXNB1 FXR2 COPG2 MEIS3 GRIK2 INTS4 DNAJC13 SSC5D UBE2V1 SPATA31E1 SOCS1 LZTS2 OR51B2 ABCF3 B4GALNT4 DDX39A HLA-C HSF2 WTAP TNFRSF4 CELF5 RASD1 TBKBP1 TAMALIN BPIFB6 STRN3 NEUROD2 KLHL17 COPS3 LONP1 OR1N1 MBD6 TRIM64C RASIP1 BCS1L TMEM82 WNK2 PEX11G PTBP2 SNAI3 SPAG7 DVL1 CASKIN1 RASL10A DES YJEFN3 NDUFV2 RNF25 POLD1 KAT2A KCNJ4 SDHB ILK CAMTA1 ACTR3B SCYGR6 CLASRP PABPN1 OR2AE1 PLK1 OR10A7 PRRT1 PTPN23 NUP205 KRTAP10-10 RRP9 MSH5 NUP153 GSTA5 OR5M11 PCDH1 ARRB2 SLC4A2 JUP MTF2 MIX23 PHLDB1 CD81 ABHD17C ZSWIM6 DACT3 MGAT4B CTRB2 OR13C4 MAP1S PORCN ZIC2 FHOD1 OR51G1 TAS2R46 CACNA1D CLCN2 PARP10 JUND AP2M1 SLC71A1 MBNL1 DYRK1B ADAMTS10 ARHGAP33 CADM4 WASHC5 KIF17 TCF7L1 ZDHHC12 ZP1 FOXJ1 H3-7 ABCG1 SMARCA2 GOLGA4 CHAD ASIC1 TP53I13 TROAP ASPSCR1 HLA-G OR1L1 SAMD11 DERPC NDUFS7 SYP PABPC1 AMPD1 TUBA3E LEO1 BZW2 OR4F29 HOXA4 TAF1 KRTAP10-2 PCDHA8 AGAP2 PPP1R1B H1-10 EPRS1 LIN7B BAD ELAVL4 OR2W3 EEF1G TNNI3K SMARCC2 AP2A1 NAPRT NDUFV1 CTNNA2 UXS1 PBX2 PFN2 KCNA3 MAT2A LMTK3 CPLX1 SRPK2 ZNRF2 MYH2 OR5K3 PRRT3 MPPED2 GPR25 CHMP2A MARCKSL1 SBK3 NKX2-3 REXO1 RAD9A B4GALT2 ATP1A3 FBXW5 EDC4 CHRD C1QTNF4 MAP2K7 PUF60 TTC14 RAB1B RPRML MAP7D1 RNF44 ZNF680 JOSD2
Column: 13059_2026_4274_MOESM2_ESM.xlsx-Genolator_Full_Evo2_ESM2-gene_name; 13059_2026_4274_MOESM2_ESM.xlsx-Genolator_Full_Evo2_PST-gene_name

Genes (5): IHH FTMT INS BRCA1 CMAS
Column: 13059_2026_4274_MOESM2_ESM.xlsx-Case_Study_GPT-4_1-gene_name

Genes (6): CMAS BRCA1 INS IHH FTMT PTEN
Column: 13059_2026_4274_MOESM2_ESM.xlsx-Case_Study_Untrained_Llama-gene_name

Paper: PMC13579901
